Paper: PMC8246668
Source: Rummagene, which extracts columns of genes from supplementary tables. Genes are given as human symbols even where the study used another organism, and not in the table's order.

Column: 12864_2021_Article_7820.nxml--Short_name
Caption: the present study and the proteins involved in these processes are listed in Table **4**  Selected differentially expressed proteins in duodenum mucosa caused by pantothenic acid deficiencyALDOBHKDC1ENO1FBP1GAPDHPKMPFKPTPI1PGK1DLDPDHBALDOAHK1ACSL5ACAD11ACADMCRATHADHBECI2ACOX1ACOX2ACO1ACO2MDH1MDH2IDH1NDUFA5NDUFA6ATP5F1ATP5HATP5OVIL1EZRVIMTPM3TPM1MYL1MYLKACTN1FN1VCLMSNMAOACATMGST1GCLCSLC2A2MOGAT2
Genes (48): ACAD11, ACADM, ACO1, ACO2, ACOX1, ACOX2, ACSL5, ACTN1, ALDOA, ALDOB, ATP5PB, ATP5PD, ATP5PO, CAT, CRAT, DLD, ECI2, ENO1, EZR, FBP1, FN1, GAPDH, GCLC, HADHB, HK1, HKDC1, IDH1, MAOA, MDH1, MDH2, MGST1, MOGAT2, MSN, MYL1, MYLK, NDUFA5, NDUFA6, PDHB, PFKP, PGK1, PKM, SLC2A2, TPI1, TPM1, TPM3, VCL, VIL1, VIM

Column: 12864_2021_7820_MOESM1_ESM.docx-0-Short_name
Caption: mucosa of PAD ducks with those of CON ducks showed that a total of 42**1**  Additional file 1. List of differentially expressed proteins in duodenum mucosa caused by pantothenic acid deficiency
Genes (286): AARS1, ABCD3, ABHD6, ACAD11, ACADM, ACBD3, ACBD5, ACO1, ACO2, ACOX1, ACOX2, ACSF2, ACSL5, ACSS1, ACTN1, ADA, ADH5, AGMAT, AHCYL1, AHNAK, AKR1A1, AKR1D1, ALDH1A1, ALDH2, ALDH8A1, ALDOA, ALDOB, ANKRD44, ANKS4B, ANXA11, ANXA2, ANXA6, ARFGEF1, ARPC2, ASNS, ATIC, ATL2, ATP1A1, ATP5PB, ATP5PD, ATP5PO, ATP6V1D, BAIAP2L1, BCO1, BDH1, BKGD, BLMH, BPNT1, CA2, CAP1, CASP6, CAST, CAT, CBX3, CD2AP, CHP1, CKB, CKMT2, CLCA4, CLIC4, CLIC5, CLYBL, CMPK1, CNDP2, COL6A3, COMMD4, COQ9, CPNE1, CPOX, CRAT, CRYL1, CSE1L, CTH, CYCS, CYP4V2, DDB1, DDX3X, DERA, DLD, DPP4, DPYSL2, DSG2, DSTN, ECI2, EDF1, EHD3, ENO1, ENPEP, ENPP6, ENPP7, EPS8L2, ERBIN, EZR, FABP2, FABP4, FAM120A, FAM234A, FBP1, FGG, FKBP4, FN1, FUBP3, GALM, GALNT6, GAPDH, GCLC, GDA, GDI2, GDPD1, GLOD5, GLUL, GMPS, GNPDA1, GPD2, GSS, GSTK1, H4C4, HADHB, HBA2, HBB, HEBP1, HEPH, HEXB, HK1, HKDC1, HNMT, HNRNPA2B1, HNRNPAB, HNRNPH1, HNRNPH3, HNRNPR, HNRNPU, HP1BP3, HPGD, HPGDS, HSD17B4, HSP90B1, HSPA2, HSPA5, IDH1, IFI35, IGF2BP3, IPO5, IQGAP2, ITGA6, ITGB4, KY, LCP1, LCT, LEMD2, LETM1, LGALS2, LGALS3, LMAN2, LMNB1, LMNB2, LPP, LTA4H, LY75, MAOA, MAT2B, MCU, MDH1, MDH2, MEP1A, MGST1, MME, MOGAT2, MPEG1, MPP1, MPST, MSN, MYH11, MYL1, MYLK, MYO1D, MYO7B, MYOZ1, NAPEPLD, NCLN, NDUFA5, NDUFA6, NEB, NIT2, NPC1L1, NPEPL1, NPM1, NUCLEOLIN, NUDT1, OAT, OLFM4, P4HB, PA2G4, PAFAH1B1, PAPSS2, PARP1, PCBD1, PCCB, PCNA, PCYT2, PDCD4, PDHB, PDIA3, PDZK1, PEBP1, PEPD, PFKP, PGD, PGK1, PKM, PKP2, PLB1, PLEC, PLS1, PLS3, PNLIP, PNPT1, POR, PRDX6, PREP, PRP4K, PTGR1, RAB3GAP2, RAN, RBP2, RCC2, RNH1, RPL17, RPL23, RPL3, RPL7, RPL8, RPS13, RPS3, RPS6KA1, RTRAF, SCP2, SDR16C5, SEC31A, SEC31B, SFXN1, SLC11A2, SLC12A2, SLC25A1, SLC25A13, SLC2A2, SLC3A1, SLC9A3, SMARCA5, SNRNP200, SPTBN1, SQOR, SRSF6, SSB, STUB1, SUSD2, SWAP70, TAGLN3, TALDO1, TFRC, TGM4, THYN1, TJP2, TMF1, TNNT3, TPI1, TPM1, TPM3, TPR, TSPAN8, TTR, TUBAL3, TXNDC5, UAP1, UGDH, UGP2, UQCRC2, USH1C, VBP1, VCL, VDAC1, VDAC2, VIL1, VIM, XPNPEP1, XPO1
